Paper: PMC12520554
Gene lists read by software from the paper's tables and supplementary files (Rummagene). Names were converted to human gene symbols, whatever the organism studied; row order is not kept.

Column: ADVS-12-e00942-s001.pdf-1-Th1
Genes (10): CCL3, CCL4, CCL5, CXCR3, IRF7, LTA, STAT1, STAT3, TBX21, XCL1

Column: ADVS-12-e00942-s001.pdf-1-Th2
Genes (9): CCR10, CCR4, CCR8, GATA3, HPGDS, MAOA, PPARG, PTGDR2, PTGS2

Column: ADVS-12-e00942-s001.pdf-1-Th17
Genes (14): CCL20, CCR6, CTSH, IL17A, IL1B, IL23A, IL23R, IL6R, IL6ST, IL7R, KLRB1, PTPN13, RORA, RORC

Column: ADVS-12-e00942-s001.pdf-1-Activation
Genes (7): HLA-DRA, ICOS, IL2RA, ITGA1, ITGAE, TNF, TNFRSF4

Column: ADVS-12-e00942-s001.pdf-1-Proliferation
Genes (5): BUB1, CCNB1, MKI67, PLK1, TOP2A

Column: ADVS-12-e00942-s001.pdf-1-Cytotoxicity
Genes (17): ADGRG1, CX3CR1, EOMES, FCGR3A, FGFBP2, GNLY, GZMA, GZMB, GZMK, HOPX, IFIT3, KLRD1, KLRF1, KLRG1, NKG7, ZEB2, ZNF683
